Paper: PMC4432600 (part 2 of 4)
Gene lists read by software from the paper's tables and supplementary files (Rummagene). Names were converted to human gene symbols, whatever the organism studied; row order is not kept.

Column: ncomms8000-s2.xls-Table_4-Unnamed_1
Caption: Supplementary DatasetSupplementary dataset tables
Genes (1624): ITGB1BP2, SLC19A2, ABCB1, PIK3R1, SEM1, AMY2B, PCF11, IL10RB, GTPBP4, ILRUN, CELF1, ZCCHC17, ANGEL2, MARVELD1, TFDP2, IFRD2, TRIM4, WAPL, IFIT2, FBXO38, TRIP11, ZNF638, MMUT, AQR, PLD4, FBXO45, SMIM19, CD300C, ELANE, SGPL1, RNH1, TXNDC9, KLF2, SLC17A5, ALG9, TPM4, MANEA, PPFIA1, RFTN1, MAP3K7, ZNF398, GNRH1, KLHDC2, CLEC4G, MPZL3, ASH1L, CRLF3, EPG5, RIC1, PPP1R15B, ANKRD49, ABTB3, SPATA2L, SRSF1, TTLL12, INTS14, TCTA, CSNK2A3, CCSER2, PACSIN2, FAM76B, CAND1, RAP1A, USP21, WHAMM, SFXN2, ANKAR, CYTH4, ZZZ3, TOP2B, CSNK2A2, NLRP3, CEP350, SMARCE1, WLS, G2E3, IFI27L2, MGP, ALDH16A1, GLE1, NVL, UEVLD, TENT2, MVK, SIK2, ZFP91, AKAP7, TMEM59, DDX21, BTAF1, ZNF184, TTC1, LATS1, NPHP3, EIF2B5, C11orf21, OR52N4, CAPZA1, RAB44, EDEM3, SNX14, NKTR, RGS14, AGL, TMED4, BZW2, DGKE, SAMTOR, ZSCAN16, THAP11, LRRC39, RECK, FANCI, ANKRA2, STIL, FSCN1, LCAT, RNF146, STX16, ZG16B, NUP37, FBXO4, MRPL47, PHACTR4, FAAP20, XPNPEP3, MIIP, NKX3-1, BRWD1, PCIF1, LNPEP, MFAP3, ZBTB10, SIAH3, USP24, EIF4ENIF1, ADIPOR1, QRFP, MIDN, PER2, XRCC5, S100A9, CCP110, MAP3K1, RPL3, ETAA1, PTBP3, TBL1XR1, DHX36, GPR160, SCMH1, PLB1, GSKIP, ZCRB1, PPP2R5B, PROSER2, OPA1, SIT1, TMED8, FAR1, NIF3L1, APOBR, HK3, EIF1AY, UXT, ZNF43, SMURF2, LIN52, LTA, DPP8, PIGB, PTPN18, S100A6, EMSY, USP33, GOLGA5, C10orf88, KAT2A, NAA60, CEP57, ATP8A1, TMEM45B, H1-10, LRIG1, POMT2, MFSD8, TMEM181, CEP120, CNOT6, LGALS12, SRSF11, UNC50, EEIG1, SUZ12, THOC6, TCF12, CASP8, KATNA1, ZNF623, GFM2, MMADHC, SMC4, WDR77, YWHAG, RBMX2, USP53, TAS2R20, PPP1R12A, OR52P1, TOPBP1, GTF2F1, UBR1, LMAN1, CCDC186, ERP27, NSF, PPP2R2A, RBM12B, PDE8A, TSNAX, GIGYF2, PCNX1, DCAF16, TMEM131, SYTL2, ACOT9, PIK3R4, PSEN1, ST3GAL1, PAM, COG3, DNAJC9, FBXO42, GRK2, PYGL, ARAP2, NUP98, GBGT1, AK3, JUND, SP4, HECTD1, SEC63, ZSCAN26, RTCA, SHROOM1, C5orf22, TBL1X, PNP, TUT7, FUCA1, RAB4A, PHF7, RBM23, CD83, CSTF1, TESC, NTNG2, SLC12A4, TARS3, HNRNPM, SFMBT1, ERN1, CIITA, ALPL, CGGBP1, RARS2, CAPN7, SMC3, MTFMT, DXO, LDLR, POPDC2, UCHL5, INTS3, ZNF383, RBBP6, AKAP9, CISH, ZNF611, IL7R, SENP3, RBM19, RMP64, MPND, RSPRY1, FGD2, MAPK14, SPG11, RPS6KA3, ZMYM4, PSMB4, KLF12, COG1, AP3M1, MCFD2, IMPDH2, IPO9, AMIGO1, FASTKD3, SPOPL, CCDC91, PHPT1, ZC4H2, SLC25A12, EHD1, ZNF432, MSANTD4, ETV6, PRDM12, ABCA7, ERVK3-1, DICER1, RASD1, PYCR3, ZNF564, SUCLA2, PDE3B, CDC42SE2, CWF19L1, BRPF1, KLHL22, GPHRB, ATG101, SUPT16H, PCYOX1, CUL3, ARHGEF7, CRTC3, CLASP2, TNPO2, VPS33B, MTA3, ZNF445, TSHZ1, PSTPIP1, PADI4, TICAM1, STX18, HINFP, DYNC1LI2, USP9Y, VPS54, AMFR, CMTM2, UBE2Q1, ATAD5, GPR6, OPA3, PPARA, KLHL8, KDM3B, ICAM2, RICTOR, OARD1, DPH3, LAMB2, CEP192, CERS5, DENND1B, ZIK1, MBD4, GAS2L1, ATXN7, ZC3H14, NARF, POU2F1, MAGOHB, SMTN, HLA-DOA, NIPAL4, SPATA2, S1PR3, ARHGEF10L, KSR1, MTM1, ZBTB14, RPS6KA4, SERINC1, RPL9, LEMD3, ZNF217, TAS2R31, ERMN, ZFP36, SMCHD1, NEU3, ZKSCAN5, HDAC5, TAPBPL, SARS1, FMR1, RORA, TP53BP1, CLIP4, TULP3, ADAM28, PDE1B, GOLGA1, SLC38A10, PIAS1, MTRR, RAB12, ZER1, PBX3, CASP8AP2, UBA6, PIK3C2A, MARCHF9, TMEM263, RAD17, KLF6, CTSK, VIPAS39, SLC25A28, ZNF654, TPRN, COX20, SMNDC1, STON2, SLC35A3, CDK18, SLC25A39, ZCCHC9, KCTD2, ACTL6A, IFNAR2, FBXO5, DNAAF3, NEMF, ODF2, CETN2, GARRE1, MIGA1, FBXO25, ERCC5, SCAP, DDX6, MRRF, NDUFS1, AMER1, CHD4, SUOX, CFAP68, PCNX3, SENP7, ERGIC1, CES2, ARHGAP5, ACADSB, AGPAT5, ZBTB35, ADIPOR2, GRPEL2, ERH, CLEC10A, XPA, TOX4, ABCF1, GPSM3, SACM1L, JKAMP, MIS12, YJU2, CHD8, ANXA2R, POLG2, ZNF461, SEPTIN2, TBC1D31, MAPK8IP1, SH3BP5, ATG2B, PIGS, PPIF, SNX25, SENP6, C1R, STAB1, TRIM13, TTC12, SNAPIN, KLHDC10, OGA, POR, SUSD3, AIFM1, CCND1, H2AC21, ZHX2, KIZ, SLC49A4, EZH1, MTARC1, TPRKB, SC5D, TAF12, PDCL, ARHGEF3, ZNF597, ZNF790, HSD17B13, PRKAR1A, FYRD1, GPX3, SYF2, POLR2H, GLCCI1, THOC2, TBC1D2B, ZFAND3, IL1RN, EOMES, XPO6, DNASE1, WDR13, LTAP1, PEX1, TNF, AGO4, STRN3, PTDSS2, N4BP2L1, SORBS3, ZBTB38, CD1C, TUT4, RBM44, SIGLEC9, SERAC1, RAD54L2, UBXN4, UNC5CL, HGSNAT, RO60, PXYLP1, RNF111, ITGA9, INIP, RAB24, USP15, OLIG1, NXT1, TNRC6B, BBX, NCOA7, CSNK1G2, MED8, KLHL24, AKTIP, PIP4K2C, UQCRC1, NUP155, TUBB6, PROSER1, ADAP1, PALLD, SLC23A2, ATPAF1, ZNF142, USP48, SHPRH, GBP3, RECQL, ZNF649, YWHAE, ELAPOR2, HSF4, TMEM121B, C8orf76, PLRG1, ZNF160, SLFN13, ADAM33, DDX42, EIF2B4, C17orf75, SLC20A2, LRRFIP2, AGGF1, ABAT, TMEM208, ENTREP3, STAT6, ULBP2, AVL9, CCDC25, KANSL1, SFMBT2, C8orf82, ZC3H7A, HARS2, FYTTD1, PICALM, SESTD1, ERCC6, CCAR1, TTC33, TMEM33, RSBN1, NFX1, ATG3, ZNF264, PEX2, CREB5, PDS5B, RFX1, ARPP19, PRAM1, SREBF1, OGFOD1, PPRC1, CSRNP1, RETREG1, DUSP22, CDNF, VSIG10L, SMARCA4, ITGA4, KLF4, INTS13, WNK1, MINDY1, ZDHHC6, SAXO5, ORC5, PCP2, UCK1, RCN2, SP100, POLR3A, EFCAB12, C15orf61, SECISBP2L, PSMA5, VPS50, BMAL1, VIM, MYL12B, TIGD1, MON2, RABEP2, TBC1D20, PARP8, HDAC2, TAB3, BPTF, RSBN1L, APPBP2, ZRANB1, TBCEL, STK4, PAXBP1, SETD7, MSL1, NUB1, TMED10, SETDB1, RPAIN, CLPX, MYSM1, ZNF174, DESI2, RFXAP, EXOC2, TMEM91, AHCY, DENND6A, PDK3, POLR1H, ACTA1, KIFC2, DORIP1, LY86, EPB41L5, CXorf38, UQCC2, PGAP2, ABHD17B, FYN, RGL2, NUDCD3, HES1, AAK1, APPL1, NFKBIA, SDC2, WDR11, SRR, CNDP1, WDR33, TST, HROB, DPY19L4, PSME3IP1, KCTD18, MAP3K10, PHC3, DUSP5, TMEM63B, RBCK1, SUPT20H, TTC21B, LILRA2, PRELID3B, FDFT1, SLC30A5, USP34, SESN3, SEC14L2, WAC, POC5, VCF1, KLHL7, RBM41, C4orf46, HNRNPLL, HNRNPUL1, FBXO32, RGCC, CHID1, NEDD9, FAM107B, MAT2B, TMEM106B, PLCL2, CSAD, TRAPPC11, TNKS2, ABCC3, TDP2, TXNDC12, DOP1A, WDR76, CUTC, DUSP11, SFXN1, MKRN2, C19orf53, FBXL20, BRD10, COX4I1, CBFA2T3, PCYT1A, HAUS6, CPSF2, SIRT2, IDE, NR2C1, PRPF38B, PPP2R5C, KCTD21, ZNF570, PKN2, SCARB1, FNTA, IRAG2, NFE2L1, MAP7D1, ZNF384, MGAT4A, ERO1A, FBXW4, STIP1, CUL4B, ZNF292, PIK3CB, ZBTB17, PINK1, ZBTB44, FARP2, POLD2, MMP19, PDXK, TC2N, SEC62, CRYZL1, RBM4, MAP3K4, SMG1, FOXJ2, POLR2B, TMEM128, TGFBR1, TBC1D8, SNRNP48, BOD1L1, PHF12, SNRNP70, SMG8, ZNF75D, YIPF4, TRIP4, EIF3D, METTL14, SMARCD3, RELB, GNPTAB, CFAP20, APH1B, BLTP1, FBF1, INTS8, LMBRD1, MAPK8, GCC2, PTPN22, COPG1, MBD2, PPME1, POFUT4, NOTCH4, SEL1L, TRAPPC8, SH3GL1, CXCL16, TRPC4AP, TCEA2, RNF41, RCOR3, GATA2, POLE3, SNX13, GRAMD1A, PPM1B, HSPA4, GATA1, CAPRIN1, CBX5, FBXW2, SPRTN, HDAC9, CD2AP, STAG2, USP8, CASP2, NADK2, KCTD17, FHIP2A, SETX, PPP3CC, CNOT4, FBXO9, ZNF35, DOCK4, ZNF680, DYNC1H1, DCUN1D2, PAN2, ARID5A, TNFRSF10C, RFC5, SRSF4, ERCC1, FLVCR1, PPP1R15A, FCGRT, BIRC6, CPSF3, ZNF652, ZNF449, GATD1, MKLN1, CTDSPL2, MEX3C, YIF1A, TSG101, KIAA1958, C14orf119, DCK, DYSF, VPS29, SPOCK2, ARL14EP, SNX15, SOS2, ZEB1, RHOB, ZNF254, SLC30A7, NAA16, TRIM23, GAPVD1, ACSL3, NR4A1, EHD2, CASP3, GATAD2B, TMEM86A, RNF216, CHST8, IFT25, SIPA1L1, DRG1, ZBTB39, CEP95, AKR7A2, PHLDA2, ASF1A, MTMR2, SZT2, ZNF567, FHOD1, PGM2L1, MAP2K4, SBDS, PPP1R16B, ZZEF1, OTUD1, NDST2, METTL17, TGFBRAP1, RABGAP1, SQLE, STX10, TMCC1, TRIM24, PTOV1, DDX49, SMIM8, SNAPC3, TMEM68, COPA, RNASE3, GFPT1, ACAP3, GON4L, SLC36A4, SP140L, KLHL20, MAP4K5, LNPK, NCK1, GUF1, DENND4C, RNASEH2B, SYCE2, NAA25, SLAIN1, FNIP1, ANKRD6, GYPC, CDC27, CLTB, CENATAC, HEXD, PRRC2A, SF3B1, SYPL1, PDPK1, CD46, ARL1, SIGLEC10, TMEM260, PRKCD, NRARP, EXOC1, MCM6, PLAG1, CHD6, EMC9, CDC26, RNF19B, VPS26A, NPRL3, ZNF148, GP5, CPED1, RFX5, RAB18, DNAJB14, ZNF468, KLHL5, TUBB4B, MRTFA, CERK, MTMR1, UBE2K, PAFAH2, CEMIP2, HABP4, SLC2A9, RANBP9, ZNF345, NUP50, ZNF395, OR56B2, VPS13D, ELL, IFT22, STAT4, CD47, CLDND1, POLR3D, API5, PPWD1, RBM18, WDR55, SH2D1A, ZNF776, ZNF593, DBT, CAB39, RNF5, NR2C2, ANXA2, RFX7, ZNF326, GPN3, TIPARP, MAU2, ALG6, LONRF3, STYXL1, PTER, MIB1, RTN1, KPNA5, WDR26, NF1, EML4, MARCHF6, SNAI1, GPATCH1, PPP6R3, MSR1, NFRKB, GDE1, MYH9, NUP205, CHEK1, CMC1, PDGFA, RASA3, MCM9, SLC31A1, ZNF766, HADHB, BPGM, MICAL2, SIDT1, TAX1BP1, BARX1, HSPBP1, CAPN2, ELK4, EPS15, EZH2, ZNF511, PTAR1, SLC10A3, NEDD4L, ZSWIM8, NUP107, ECI1, MSH6, GTF3C3, RUBCN, TRIM33, TNKS, HCFC1R1, RARS1, PRKD3, LMBR1, NT5C2, SEPTIN8, OMG, CYB5B, PMAIP1, MICB, MRGBP, ARCN1, ZCCHC8, DDHD1, KIF5C, LTN1, YIF1B, PAN3, SLA, ZNF185, ZNF226, IER5, CCDC69, TPP2, COPB2, CMAS, NFKBIE, YJU2B, CD99L2, FNBP1, TMEM123, MAN1A2, ZNF577, APRT, CCDC9B, SIGIRR, DNAJC16, BIVM, USP38, ANKRD13A, PIKFYVE, EMC2, PLEC, JOSD2, APAF1, B9D2, CNBP, ABCD3, SP1, COPB1, SMARCD2, DYRK2, SPTLC1, ZNF92, DEF6, KCNQ1, TADA2B, ZBTB34, MRFAP1L1, LY75, TRIP12, TOR1A, CYCS, UBLCP1, SREK1IP1, TUBB2A, KAT6A, ZNF251, NEK9, ZBTB6, RAB11FIP2, ZNF786, CBFA2T2, FAM120B, ZDHHC17, ZFYVE1, YEATS2, CHPT1, TRIM68, NIBAN3, FBXO30, PPP2R2D, SCFD1, CEP97, MDN1, PMS1, RPS3A, GNPAT, ETF1, ITCH, TIAL1, IFT88, ZNF787, DGKG, ACSM3, QRICH1, SEC23A, VEGFC, PNRC1, ZFP90, KLF16, BRWD3, AGTRAP, SIMC1, CYP2U1, NEK8, NSD2, ELMOD2, DHPS, INSIG2, MAMDC4, TGFBR2, USP19, VBP1, PCGF6, RBBP7, UBE2L3, AGPAT1, ZNF346, RPRML, TOMM22, XPO1, TRAPPC14, DTX1, FOSL1, HCST, MTA2, LSM6, TAPBP, PSMD5, ARHGDIA, UBE2W, ABCD4, PCMT1, INTS2, PYM1, PFN1, UBR2, KMT2C, RRP12, ZBED4, HPS3, ATP11B, ARID5B, PGAP1, LDLRAD3, TCP1, PA2G4, ZNF624, WIPI1, SLC30A9, MYLK, ARRDC1, ST3GAL5, BUB3, TTC17, GPR137, ERCC3, CBLB, ARID2, CLIP2, CHD9, SYTL3, USP37, EHD4, RNASE2, IL2RG, RBM14, ZBTB33, BAZ2A, MTIF3, CCL28, APCDD1L, C11orf58, CRTC2, TCF3, RAB11FIP1, PGRMC2, UPRT, ODF2L, NSD3, PCNX4, RC3H2, OVGP1, SCCPDH, GMCL1, DGKA, MFSD6, CEBPZ, IER2, LRRFIP1, KLHL2, PRKAB1, TRA2B, MLYCD, ZNF490, ZNF28, SLF1, TRPM2, NFYA, HDAC10, IFT27, ANP32E, ELF3, CPT2, GIT2, MT1HL1, BCL9L, CEACAM21, COX18, TNPO3, IFFO2, ZBTB41, DEF8, CEP295, ATOSA, KMT2E, SGK3, HIVEP3, CLDN5, ENTPD4, MAP3K8, BORA, ZNRF1, RNFT1, RHBDD2, ADCY4, TMEM62, DOK1, PROK2, ORC4, VPS39, SUSD1, BTN2A1, MICA, IP6K1, FOXJ3, DHX15, IDUA, STAM2, NLRP12, STK26, S100A4, DONSON, CCDC17, UBA3, ENY2, SENP1, TAS2R19, CSTF2, IFT20, SRP54, ZNF792, NIPAL3, DHX57, ACBD5, ULBP1, UBR7, RMC1, TNFRSF12A, FAM13B, CD69, SZRD1, NOAZFP, CPOX, FES, IL18R1, CCNDBP1, LACTB2, EBAG9, EXOC3, TRAM1, TLR9, LYL1, ARNT, PHF21A, AP1AR, SRI, CMTR2, SNX6, SP3, ZNF341, RER1, BROX, VCPIP1, NFKBID, NEK7, ZMYM5, ANGEL1, RNF103, BTBD1, ANKRD33B, C3orf38, ANKRD13C, NSD1, CCNL1, MBTPS2, EFHD2, MED10, MARCHF8, GPR180, GPR107, ACSL4, SLC39A3, ACOX1, CLTC, MAP1A, TEKT4, GADD45G, LRIG2, BRCC3, NFE2, NRIP3, CRNKL1, CKAP2, ZMYM2, LMNA, IREB2, PIP5K1A, UPF2, HSP90AB1, ZNF789, ZNF816, DVL1, PTF1A, KMT2D, EPS8L3, RINT1, UBAC2, UFL1, DDHD2, NUCKS1, RBAK, TAF1, ZFR, PTCRA, SPEN, LMNB2, MIB2, ATAD1, EPB41L3, SMG9, PIK3C3, FAM135A, WASL, WDCP, TAOK2, ADH5, HIPK2, ZNF692, AP5M1, CHD1, LEMD2, PEA15, SNX30, NEK1, DDB2, PHF10, PARP4, NUDCD2, ABHD2, HAUS4, UBQLN4, ARFGEF1, AKAP10, CNOT9, ATXN2L, MAP2K3, CSE1L, CDKN1A, GNPDA2, ARMC8, ETFDH, TBC1D24, ATP6V1E1, GALC, TUBA1C, UBAP2L, TMEM175, NDUFAF5, SLC35B1, FANCD2, BCL11B, LRRC59, ARID4A, DLD, LMO4, YARS1, CFAP141, STRN, FKBP5, VEGFA, TMEM38B, TSPAN18, RBM26, DCAF5, VENTX, MAFK, ZNF699, ERCC4, ZNF436, SAP30L, HDHD5, HPSE, HEATR1, ADSS2, PTPRC, BIN3, PHF8, PUM2, RASA2, RAF1, OCIAD1, RCN3, GRWD1, PREX1, KMO, L3MBTL3, PLK3, GRK5, SMAP2, NCOA3, ARIH1, RBM45, NDUFB2, SRPRA, TTC9, STAU1, MINDY3, RNF31, CLPB, R3HCC1L, SS18L1, PARP6, IRF5, WDR37, SYNJ1, MYL6, PSMB1, FUBP3, RRAGC, PPP1R3B, CDCA4, RBL1, RHBDL3, SAMD4A, ANKRD12, APH1A, ZNF248, ZNRD2, TMX3, EIF3I, AHNAK, CLASP1, GLMN, PARN, RAB27A, TIA1, PEAR1, IBTK, RPL27A, NUDT21, GOLGA4, SLC4A7, NANOS3, ID1, HELQ, LNX2, TUG1, FOSB, APPL2, ETNK1, UBE3A, FBXO28, MMS22L, FBXL4, SH3RF3, FOLR2, SLC39A9, EMP1, OAF, XRN1, NDUFAF7, USP25, SMAD4, CILK1, HYCC2, PPP1R8, ARHGAP12, REV1, ORC3, CDC37, CRIPT, LIAS, USF1, MCMBP, ANAPC13, ATG16L2, PLOD1, PPP6C, ZCCHC2, BMPR2, UBALD1, REEP5, PPP3R1, NHSL2, TLR5, BFAR, PAF1, RPAP2, NFXL1, CEPT1, ZNF586, ABRAXAS2, WWP1, ZNF615, SKIC3, MED14, ZNF875, PHTF2, PHF3, PCM1, CDKN1B, ADGRE5, HIPK3, GALNT6, CCDC88B, CSNK2A1, MAN2B1, BECN1, AP4E1, RYK, GSTO2, STAM, PDHX, COMMD2, ASB7, CNOT6L, CHIC2, KCNJ15, DMTF1, STYX, YTHDC2, TALDO1, MED23, PRKCH, PHIP, GTF2E1, RBM15, BAZ1A, INPP5B, SUPV3L1, ZFP36L1, QTRT1, SEPSECS, MAGED1, CSF1, MED13, TAMM41, PLEKHJ1, HMGN4, CYB561A3, ATAD2B, PIEZO1

Column: ncomms8000-s2.xls-Table_4-Unnamed_2
Caption: Supplementary DatasetSupplementary dataset tables
Genes (1625): FBXO25, BAZ1A, PPP2R5C, SYF2, UBR2, GRAMD1A, CDC37, ACOX1, SEC14L2, TUBB6, FHOD1, GAPVD1, TMEM91, STK4, ZFP36L1, SZRD1, MAU2, ZNF217, TOR1A, CSE1L, CHST8, TIAL1, WNK1, MBD4, EXOC2, SENP1, WDR11, LRRFIP1, KCNQ1, RNF19B, SERINC1, CISH, PSEN1, ARIH1, SNAI1, PHLDA2, PHF10, PCF11, EIF2B4, KAT2A, LMAN1, DNAAF3, ANXA2R, SRR, WLS, CRTC3, FHIP2A, COX4I1, MCM6, TAPBP, ENTREP3, GRWD1, LGALS12, NDUFAF5, RGS14, RAB4A, LEMD3, DHX36, HNRNPM, DDX21, TUBB4B, POLR3A, RNF5, SBDS, CRLF3, BCL11B, MAP7D1, CBLB, CAPZA1, USP24, ADAM28, USP9Y, SOS2, ETF1, FAM135A, EPB41L5, DENND1B, RELB, PTAR1, KLF12, ZBTB34, MIB2, CRYZL1, MAN2B1, POU2F1, CLTC, PSME3IP1, GMCL1, APAF1, CWC25, ANKRD33B, ZC3H7A, TBC1D31, KSR1, PRKCD, RBBP7, AMIGO1, ARHGAP12, INIP, COX18, GPSM3, STK26, DCK, NUP155, WDR37, HIPK2, SYNJ1, TMEM123, CYTH4, SAXO5, ZZZ3, PRRC2A, HCFC1R1, RBM15, PDK3, C15orf61, PRKD3, IFT20, ABCF1, MYL6, UBAP2L, WAPL, TMEM86A, NUP107, MAP3K4, NPRL3, C8orf76, MSH6, SLFN13, STAT4, CPOX, IRAG2, MIB1, NFKBIA, HEATR1, CRNKL1, TMCC1, CDK18, ZNF174, NKX3-1, NIPAL3, SMG8, ATOSA, EIF3I, KPNA5, S1PR3, SLAIN1, MED8, TPP2, NTNG2, QTRT1, PIP5K1A, TRIM68, SP3, SEC23A, SNX25, MED13, MAGOHB, NXT1, RHOB, NR4A1, XRN1, CDNF, SECISBP2L, ANGEL1, USP38, MBD2, MMUT, IDE, RSBN1L, UBAC2, JUND, DGKA, SAMD4A, PIGS, SIT1, LY86, TNFRSF12A, MINDY1, YTHDC2, MAMDC4, ZBTB14, NFE2L1, BROX, RTN1, NFKBID, ATAD1, TST, PRKAB1, GTPBP4, POLR1H, TAPBPL, IFIT2, INTS8, SMARCE1, GYPC, KLHL8, ZNF432, ATG101, GBP3, ZNF875, IRF5, RNF216, PEAR1, ABCD4, GPR137, ZCCHC17, CMAS, SHROOM1, MTMR2, EIF1AY, MANEA, MARVELD1, DDX49, NCK1, MTM1, ERCC6, ZBTB17, WASL, ASF1A, IFT25, RIC1, PLEKHJ1, HNRNPLL, SUPT16H, GBGT1, CXCL16, PARN, BIVM, DYSF, CSTF1, USP48, CEBPZ, AP1AR, MKRN2, TTC9, CEP95, FANCI, C17orf75, COPB1, MAP2K4, IL10RB, NUCKS1, CAB39, KATNA1, USP15, RNFT1, CDCA4, FSCN1, HYCC2, NUDT21, RPL27A, WWP1, NRIP3, PMS1, HDAC10, SP100, TMED10, TLR9, TRAM1, SFXN2, AKAP7, ZNF184, ODF2L, UQCC2, MAP3K10, SMARCD3, LIAS, MICAL2, SPOCK2, LTAP1, TUT4, PGAP2, UBR1, HDAC2, KCNJ15, LNPEP, RHBDD2, PUM2, KCTD17, GRK5, RPS3A, FBXO5, KAT6A, VEGFC, ERCC1, BAZ2A, IFRD2, NEU3, INTS14, SIRT2, MAP2K3, VIM, MON2, TAS2R19, CAPRIN1, CHD6, ZBTB39, IPO9, ZNF570, PPP6C, TUG1, FBXO30, CNOT9, HGSNAT, GPX3, RFC5, TTC33, CUL3, ASH1L, MINDY3, ACSL3, LTA, ANKRD13C, STRADA, SETD7, IL18R1, KIF5C, SLC25A39, DORIP1, SCARB1, GRK2, PHF12, CHID1, CGGBP1, DGKG, SESTD1, PCNX1, VCF1, TNRC6B, CEP350, PTCRA, CBFA2T3, PPP2R2A, NFYA, ICAM2, COG1, AIFM1, DGKE, ATAD5, PIAS1, PPP1R12A, TUBA1C, SLC23A2, UBE2L3, ZNF766, KLHL5, DUSP11, ACOT9, OMG, KCTD2, HDAC9, SGK3, NCOA3, REV1, PHF8, ATXN2L, TXNDC12, ETFDH, DOP1A, BMPR2, ARID5B, GATA1, SACM1L, GSKIP, ZNF593, AKAP10, TRPM2, LSM6, RNASE2, MYO15B, SNX15, MAT2B, LYL1, KIZ, XPO6, MMADHC, GLCCI1, DRG1, DOCK4, RNF115, HADHB, TAMM41, RMP64, PPP2R2D, HES1, TRIP12, ARHGAP5, BRWD3, DNASE1, MEX3C, MAP3K8, GOLGA1, TICAM1, CEMIP2, MED23, BORA, RRAGC, MIDN, VENTX, RAB24, SPTLC1, PA2G4, CBFA2T2, KLHL20, YIF1B, HIPK3, PSTPIP1, CKAP2, NDUFAF7, SF3B1, EIF3D, ZNF224, FBXW4, SPEN, POR, RBM4, SP1, NEDD9, SLC30A5, ZNF654, C11orf21, ZNF652, KLF2, ARHGEF7, GNPAT, GPN3, SDC2, ATG3, NR2C1, ARNT, WDR33, CEP120, DVL1, PDE8A, FNTA, POLR3D, CWF19L1, UCHL5, TCTA, ALG6, S100A9, ANXA2, ITCH, ERO1A, ARHGEF3, PFN1, TMEM38B, SYNRG, CEACAM21, SETX, TRA2B, SLF1, DPY19L4, BOD1L1, GATA2, TRIM4, ID1, IFT88, ARPP19, TBCEL, COG3, SIDT1, HINFP, PPP1R15A, SLC12A4, ZNF564, ZBTB33, ZNF792, PEX2, ALDH16A1, FAM13B, AGTRAP, AP4E1, ST3GAL1, HIVEP3, PIK3CB, ANKRD6, KMO, ZNF75D, TNFRSF10C, SMG1, CERK, ARCN1, ETV6, SNAPIN, ZFAND3, EBAG9, ZNF692, ZMYM4, SMARCA4, UFL1, FAM76B, KLHL24, TNPO2, ZSCAN16, LY75, NSF, EXOC1, CELF1, SLC39A9, ACADSB, LDLR, CD300C, EPS8L3, KLHDC10, RAB12, UEVLD, CCND1, ZNF511, LILRA2, ANKRD49, AKR7A2, CDC42SE2, NOTCH4, CLEC4G, MICA, CEP57, ST3GAL5, PXYLP1, IMPDH2, HSD17B13, YARS1, CSNK2A1, TMEM106B, GTF2E1, RNF41, CHD4, ZNF341, TAS2R20, UBA6, PCMT1, MYLK, ZNF35, ZFP91, PCYT1A, TBL1X, PIKFYVE, KLF4, PPRC1, MIIP, ABAT, SLC20A2, CD47, SNX14, TMEM62, ARHGDIA, SP4, LNX2, SCMH1, ZNF586, RUBCN, ZNF550, RCN2, UBLCP1, SLC4A7, MFSD6, SZT2, ODF2, TOPBP1, PGAP1, RPS6KA4, SHPRH, ZEB1, API5, GUF1, CCAR1, ORC5, ZNF680, BECN1, PPM1B, DHX15, MPZL3, MTA3, RFX7, WDR55, SEPSECS, CHD8, SREBF1, BPGM, TMED8, FBXO4, COPG1, TAX1BP1, TMEM33, ADIPOR1, HELQ, XPO1, OARD1, KIAA1958, VBP1, ZDHHC6, EDEM3, LMO4, TGFBR1, YJU2B, RBM44, USP25, QRICH1, CPT2, ZNF787, SH3BP5, CD69, ABCD3, PRELID3B, DYNC1LI2, SRP54, AK3, CCDC17, ZG16B, WIPI1, PRKCH, C8orf82, FBXO45, UCK1, PHACTR4, RINT1, IL2RG, BRWD1, UBALD1, FOLR2, UNC50, YIF1A, WHAMM, TMEM128, ZNF445, LRIG1, SH3RF3, RBCK1, MYSM1, CFAP141, C11orf58, ZBTB41, SRSF1, CLASP1, PTOV1, TOX4, FGD2, SMIM19, RGCC, TUT7, ABCA7, RSPRY1, MPND, GADD45G, PSMB4, S100A4, MAPK8, ZNF436, ZCRB1, SMNDC1, TGFBR2, PCYOX1, ATG2B, PDS5B, ZC3H14, ZNF8, PALLD, INSIG2, MMS22L, TPRKB, AMY2B, PLEC, AMER1, TTC21B, NAA60, PEX1, MICB, DDX6, COPA, CETN2, RBBP6, PIK3R4, MGP, WDCP, GALNT6, STIL, ERH, TNF, SLC17A5, TSHZ1, VPS13D, RPL9, AQR, INTS2, EHD4, MDN1, ZFP90, TMEM131, SYTL2, ZKSCAN5, CCL28, OVGP1, RETREG1, OGA, RASA2, PLRG1, CASP8AP2, ZNF254, ZNF251, NCOA7, WDR77, OR52N4, SIGLEC9, BIN3, TRIM33, PLD4, TMEM45B, TXNDC9, MYL12B, KMT2C, MBTPS2, LCOR, HNRNPU, COMMD2, CDC26, ZBTB44, HSPBP1, TAF1, PCP2, FBXO28, PACSIN2, APH1B, ACTA1, DNAJC16, KANSL1, UQCRC1, MAFK, DUSP22, SAMTOR, PRDM12, INTS3, WDR26, ABCC3, SLC36A4, FBXL4, NUDCD2, RO60, NEK8, TALDO1, SAP30L, ZNF611, C3orf38, CCP110, UBE2Q1, PTPRC, PCM1, DCUN1D2, ARAP2, PTER, FASTKD3, ZNF468, POC5, SLC19A2, CD2AP, XRCC5, ADIPOR2, STRN3, PPP2R5B, PDCL, EMP1, PKN2, RMC1, EMC2, C5orf22, ARID2, ABHD17B, YWHAG, CLPB, USF1, MSL1, RBM19, RICTOR, ATP6V1E1, SMIM8, EIF2B5, CNOT6, PIK3R1, CPSF3, ENY2, FAM107B, GOLGA5, PHF21A, CSF1, DMTF1, PARP4, EFHD2, ZNF776, SCCPDH, SLC2A9, STRN, ZNF567, EZH1, DENND4C, ZNF790, PYM1, CASP3, TTC12, CASP8, SERAC1, CSNK2A2, RPRML, RBL1, LONRF3, ADAM33, CSNK2A3, LMNB2, CAND1, RAB11FIP1, ZMYM2, PDE3B, YIPF4, PHF7, HSPA4, FAAP20, PTPN22, NUP50, MAPK14, TSG101, CD1C, CMTM2, RTCA, APPL2, MTA2, NUP98, ELK4, ETAA1, TMEM68, SLC38A10, ZNF148, STIP1, TMEM260, SYCE2, RAP1A, RAF1, FMR1, PARP8, RPS6KA3, OGFOD1, PSMB1, TUBB2A, FYN, PSMD5, GATD1, UPF2, LRRC39, SIPA1L1, AAK1, BUB3, PPFIA1, PIK3C2A, HARS2, NUP205, ZER1, UBE2K, CD99L2, PAM, CEP295, ATP11B, TBC1D24, ZNF816, PPP4R3B, ARHGEF10L, TCF3, TNKS, SP140L, SIGLEC10, PDE1B, COX20, CLTB, ABRAXAS2, SLC49A4, PPP1R16B, RANBP9, ZBTB10, RASA3, WDR76, ZDHHC17, STYXL1, NIBAN3, DCAF16, GPR180, PIP4K2C, NT5C2, ZNF28, SRI, AVL9, HSF4, TP53BP1, SEC62, ANKRD12, LACTB2, MRTFA, IFT22, RNASE3, ZNRF1, PROK2, TIA1, USP34, INPP5B, TMEM175, DICER1, SLC30A9, ZHX2, CLEC10A, ZNF384, TULP3, TOMM22, SUPT20H, UBE3A, PAXBP1, APPL1, CHD9, LEMD2, IFFO2, BTAF1, HPSE, THOC2, KLHL2, MAN1A2, ANP32E, NDUFB2, RFTN1, TCEA2, ZFP36, PTBP3, RBM26, FNIP1, FCGRT, PLAG1, REEP5, RFX5, CEPT1, NADK2, RORA, OPA3, GPATCH1, RBM14, HROB, THOC6, XPNPEP3, SMAD4, SNX30, DENND6A, FBF1, SRSF4, TESC, DNAJC9, TFDP2, TARS3, GPR107, TTC1, ORC3, SMAP2, ABHD2, EMC9, PPP6R3, PLB1, AP5M1, LRRC59, ZNF264, ZRANB1, ELAPOR2, LMBR1, TTLL12, MAGED1, GNRH1, NDST2, PER2, OR52P1, CTSK, DYRK2, TRAPPC11, STX18, NFE2, ZFR, USP53, RFXAP, ADSS2, RAB44, DDB2, PGRMC2, OCIAD1, GPR160, C10orf88, NEK1, ARRDC1, BFAR, CREB5, ZNF398, ATAD2B, PPP1R15B, ZNF395, ZNF649, BLTP1, USP19, TBC1D2B, ULBP2, TAF12, EPS15, ZNF597, SLC31A1, SUZ12, CASP2, CLDN5, ZNF326, IL1RN, BTBD1, CERS5, ELANE, S100A6, NRARP, LNPK, FOXJ3, ITGA4, ZNRD2, GSTO2, IL7R, ADAP1, GCC2, TRIM24, HAUS6, SPOPL, SESN3, BPTF, ZNF292, ZNF226, FARP2, PARP6, DPP8, WAC, PMAIP1, GTF3C3, ZBTB35, SIAH3, TRIM13, CES2, ANAPC13, PLCL2, DESI2, MTFMT, FBXL20, IBTK, MTMR1, ZNF43, KIFC2, TCP1, CBX5, SPATA2L, ZNF383, RPAP2, TMED4, ZNF92, HDAC5, MYH9, MRRF, NLRP3, FOXJ2, USP37, C19orf53, PINK1, ARID4A, FLVCR1, RECK, TIPARP, SORBS3, CYP2U1, SNAPC3, UBE2W, ZIK1, SLC39A3, RARS1, RNF111, SENP6, POPDC2, SPG11, MCMBP, SPRTN, MED10, PICALM, FYTTD1, FNBP1, CYB5B, ANKAR, GIT2, EHD1, STAM, DHX57, PRPF38B, MMP19, AMFR, CEP192, TRIM23, SLC10A3, SS18L1, PPARA, DTX1, PCIF1, NFX1, BIRC6, SCFD1, GPHRB, JOSD2, CFAP68, SUSD3, KCTD21, GOLGA4, ZNF623, ERN1, PPME1, ARMC8, CPSF2, PEA15, NSD3, HCST, AKTIP, ACAP3, EOMES, HSP90AB1, PHF3, TMEM121B, SGPL1, TENT2, FOSL1, JKAMP, RAD54L2, CTDSPL2, FUBP3, LMNA, VCPIP1, ATXN7, POMT2, BRCC3, PBX3, SEC63, PPP3R1, NOAZFP, GON4L, INTS13, CD83, PIK3C3, OLIG1, CLIP2, CCDC88B, FYRD1, KLF6, ATG16L2, ZCCHC8, SLC35A3, STX10, ZNF624, DYNC1H1, NSD2, ADH5, FBXO42, ASB3, CNOT6L, RECQL, RNF146, CCDC69, GARRE1, PADI4, FAR1, RNASEH2B, SC5D, TEKT4, NHSL2, BRD10, PIEZO1, DNAJB14, GPR6, BTN2A1, ERCC4, CCDC186, RGL2, SREK1IP1, BMAL1, CNDP1, PSMA5, COPB2, NUDCD3, HPS3, RBM23, CDKN1B, NEK9, RNH1, HNRNPUL1, PDPK1, HMGN4, SNX6, UXT, PLK3, PCNX3, AHCY, FES, SLC25A28, MRGBP, TPRN, XPA, ZNF142, AKAP9, PPP1R8, SQLE, CMTR2, RBM41, PTPN18, SMURF2, PLOD1, ANGEL2, TGFBRAP1, RABEP2, TAB3, R3HCC1L, RBM18, CNOT4, FDFT1, PCGF6, C1R, STON2, CCNDBP1, PHC3, DDHD1, AGO4, CDC27, MCFD2, BCL9L, NSD1, PAN3, NVL, H2AC21, TSPAN18, GDE1, YEATS2, GALC, GTF2F1, PREX1, VSIG10L, TPM4, GP5, ARL14EP, VPS50, ALPL, RCN3, KLF16, MTRR, LATS1, SLC35B1, DEF6, RPAIN, C4orf46, NAA25, TAS2R31, FBXO38, ZBTB38, ZNF638, VEGFA, RAD17, WDR13, TNPO3, HLA-DOA, H1-10, TRAPPC8, UBR7, FBXW2, EIF4ENIF1, RYK, USP21, CCSER2, MRFAP1L1, PRKAR1A, RFX1, IREB2, PDXK, PROSER1, UPRT, ELL, RHBDL3, NAA16, PPP3CC, LRRFIP2, MAP4K5, CIITA, RAB11FIP2, SUCLA2, TMEM59, PHPT1, RARS2, UNC5CL, SH2D1A, ANKRD13A, METTL14, IER5, ZC4H2, POLD2, CUTC, CSRNP1, EPG5, MIGA1, IP6K1, TMEM208, SH3GL1, APOBR, PPIF, CNBP, CYCS, KLHL7, TAOK2, SYPL1, ZCCHC2, VPS33B, MAPK8IP1, TSNAX, DDX42, NR2C2, KDM3B, GNPDA2, LCAT, KCTD18, CUL4B, TLR5, PAF1, STAT6, ENTPD4, ECI1, OR56B2, ACTL6A, CCDC25, AGPAT5, SENP7, ZNF345, TBC1D20, MAP3K7, VPS39, RBAK, TBL1XR1, PAN2, MSANTD4, TADA2B, G2E3, TBC1D8, NIPAL4, NF1, EMSY, RSBN1, DHPS, YWHAE, DLD, NEK7, SFMBT2, OPA1, PRAM1, CXorf38, PTDSS2, ZNF577, ULBP1, NARF, LAMB2, CLDND1, IFT27, SRPRA, NFKBIE, UBXN4, ZSWIM8, MTIF3, ZNF185, BBX, ANKRA2, PCNX4, SLA, TC2N, PNRC1, MGAT4A, NANOS3, ZMYM5, NEMF, HK3, CFAP20, ERCC5, FKBP5, LDLRAD3, STAB1, CRIPT, MFAP3, HEXD, LMBRD1, POLR2B, SIMC1, TCF12, IER2, RABGAP1, SLC25A12, RER1, CEP97, PGM2L1, ERP27, LIN52, RAB27A, STAG2, ABTB3, TIGD1, ACBD5, TMX3, SMTN, CILK1, SENP3, PYGL, AGL, EXOC3, ZBTB6, USP8, CD46, IFI27L2, ACSL4, PIGB, SMC3, LRIG2, RASD1, VPS29, GRPEL2, EPB41L3, B9D2, OTUD1, CDKN1A, AGPAT1, TMEM263, SNRNP48, SRSF11, MRPL47, DXO, MLYCD, MVK, THAP11, PPWD1, SUPV3L1, MIS12, ZFYVE1, GLE1, SYTL3, SMG9, RC3H2, APH1A, ZCCHC9, CENATAC, EML4, TMEM63B, EHD2, VIPAS39, ALG9, ADCY4, GATAD2B, CMC1, SEL1L, CSNK1G2, CCDC91, PPP1R3B, ASB7, BZW2, PAFAH2, YJU2, TOP2B, CHD1, ETNK1, L3MBTL3, CLASP2, CHPT1, IDUA, OAF, RNF31, ZNF346, MFSD8, SLC30A7, DDHD2, POFUT4, VPS26A, PDGFA, GFPT1, PYCR3, KLHL22, ZNF615, SFMBT1, AGGF1, DCAF5, HAUS4, ITGA9, CLIP4, RBM12B, APCDD1L, RCOR3, MKLN1, MED14, CHEK1, RPL3, CHIC2, ERMN, NLRP12, DBT, CYB561A3, AHNAK, GIGYF2, PNP, ZNF786, VPS54, UBQLN4, GFM2, SPIB, POLE3, CCDC9B, ZNF461, NKTR, DONSON, PHIP, HDHD5, ILRUN, IFNAR2, FBXO9, SMCHD1, ORC4, POLR2H, METTL17, ZNF449, HABP4, ZNF789, DPH3, MT1HL1, POLG2, CCNL1, SIK2, GNPTAB, STAU1, FBXO32, HECTD1, SIGIRR, DUSP5, PROSER2, BRPF1, SETDB1, TTC17, TRIP4, MSR1, NPHP3, RBM45, CAPN2, SNX13, NEDD4L, EZH2, EFCAB12, KMT2E, CRTC2, CLPX, QRFP, FANCD2, TDP2, APRT, NFXL1, CSAD, ATPAF1, ARID5A, ATP8A1, ZNF490, RNF103, NUP37, MAP3K1, BARX1, SMC4, NIF3L1, STAM2, TRIP11, ELMOD2, SNRNP70, ABCB1, SUSD1, AP3M1, ARL1, GAS2L1, GLMN, USP33, SUOX, TRPC4AP, NUB1, MAP1A, ITGB1BP2, TRAPPC14, SPATA2, PTF1A, SFXN1, ERGIC1, APPBP2, STX16, RBMX2, CPED1, ZNF699, ZZEF1, STYX, ARFGEF1, ELF3, UBA3, SCAP, SKIC3, NFRKB, LTN1, ERCC3, MCM9, SMARCD2, CAPN7, C14orf119, EEIG1, N4BP2L1, DOK1, FUCA1, ACSM3, RAB18, PDHX, TMEM181, ZNF160, ZBED4, TNKS2, FAM120B, RRP12, NDUFS1, FOSB, CSTF2, DEF8, PHTF2, KLHDC2, ZNF248
